Paper: PMC12457260
Gene lists read by software from the paper's tables and supplementary files (Rummagene). Names were converted to human gene symbols, whatever the organism studied; row order is not kept.

Column: 43657_2024_158_MOESM10_ESM.xlsx-Table_S1b-Table_S1b_The_frequency_of_39_differential_mutated_genes
Genes (38): ADAMTS12, AGO1, ARID5B, BICRA, COL7A1, CRACD, DCHS2, DNAH10, DYNC1H1, EEF2, EGR1, EP300, FAT1, FNDC1, GRIN2A, HECTD4, ITSN1, JAK1, KMT2A, LRP1B, LTBP4, MBTPS1, MUC17, MYH7, NRXN1, PLXNA3, RBM5, RYR1, SEL1L3, SETD2, SKOR1, TMEM94, TNXB, TP63, USP9X, WDFY4, ZNF423, ZNF782

Column: 43657_2024_158_MOESM12_ESM.xlsx-Table_S3b-Table_S3b_the_signature_genes_of_ISGs
Genes (28): DTX3L, EIF2AK2, HERC6, IFIH1, IRF7, IRF9, ISG20, MOV10, N4BP1, NUB1, PARP12, PARP14, PML, PNPT1, PSME2, RBCK1, RIGI, RSAD2, SHFL, SHISA5, SLC25A28, STAT1, TDRD7, TNFSF10, TRIM21, TRIM25, UBE2L6, XAF1

Column: 43657_2024_158_MOESM12_ESM.xlsx-Table_S3c-Table_S3c_Immune_cell_genes_from_Cibersort
Genes (516): ABCB4, ABCB9, ACAP1, ACHE, ACP5, ADAM28, ADAMDEC1, ADAMTS3, ADGRE1, ADGRE2, ADGRE3, ADGRG3, ADRB2, AIF1, AIM2, ALOX15, ALOX5, AMPD1, ANGPT4, ANKRD55, APOBEC3A, APOBEC3G, APOL3, APOL6, AQP9, ARHGAP22, ARRB1, ASGR1, ASGR2, ATP8B4, AZU1, BACH2, BANK1, BARX2, BCL11B, BCL2A1, BCL7A, BEND5, BFSP1, BHLHE41, BIRC3, BLK, BMP2K, BPI, BRAF, BRSK2, BST1, BTNL8, C1orf54, C3AR1, C5AR1, C5AR2, CA8, CAMP, CASP5, CCDC102B, CCL1, CCL13, CCL14, CCL17, CCL18, CCL19, CCL20, CCL22, CCL23, CCL4, CCL5, CCL7, CCL8, CCND2, CCR10, CCR2, CCR3, CCR5, CCR6, CCR7, CD160, CD180, CD19, CD1A, CD1B, CD1C, CD1D, CD1E, CD2, CD209, CD22, CD244, CD247, CD27, CD28, CD300A, CD33, CD37, CD38, CD3D, CD3E, CD3G, CD4, CD40, CD40LG, CD5, CD6, CD68, CD69, CD7, CD70, CD72, CD79A, CD79B, CD80, CD86, CD8A, CD8B, CD96, CDA, CDC25A, CDH12, CDHR1, CDK6, CEACAM3, CEACAM8, CEMP1, CFP, CHI3L1, CHI3L2, CHST15, CHST7, CLC, CLEC10A, CLEC2D, CLEC4A, CLEC7A, CLIC2, CMA1, CMKLR2, COL8A2, COLQ, CPA3, CR2, CREB5, CRISP3, CRTAM, CRYBB1, CSF1, CSF2, CSF3R, CST7, CTLA4, CTSG, CTSW, CXCL10, CXCL11, CXCL13, CXCL3, CXCL5, CXCL9, CXCR1, CXCR2, CXCR5, CXCR6, CYP27A1, CYP27B1, DACH1, DAPK2, DCSTAMP, DEFA4, DENND5B, DEPDC5, DGKA, DHRS11, DHX58, DPEP2, DPP4, DSC1, DUSP2, EAF2, EBI3, EFNA5, EGR2, ELANE, EPB41, EPHA1, EPN2, ETS1, ETV3, FAM124B, FAM174B, FASLG, FBXL8, FCER1A, FCER2, FCGR2B, FCGR3B, FCMR, FCN1, FCRL2, FES, FFAR2, FLT3LG, FLVCR2, FOSB, FOXP3, FPR1, FPR2, FPR3, FRK, FRMD4A, FRMD8, FZD2, FZD3, GAL3ST4, GALR1, GASK1B, GFI1, GGT5, GIPR, GNG7, GNLY, GPC4, GPR171, GPR18, GPR183, GPR19, GPR25, GPR65, GRAP2, GSTT1, GYPE, GZMA, GZMB, GZMH, GZMK, GZMM, H2AC8, HAL, HCK, HDC, HESX1, HHEX, HIC1, HK3, HLA-DOB, HLA-DQA1, HNMT, HOXA1, HPGDS, HPSE, HRH1, HSPA6, HTR2B, ICA1, ICOS, IDO1, IFI44L, IFNA10, IFNG, IGSF6, IL12B, IL12RB2, IL17A, IL18R1, IL18RAP, IL1A, IL1B, IL21, IL26, IL2RA, IL2RB, IL3, IL33R, IL4, IL4R, IL5, IL5RA, IL7, IL7R, IL9, INKA2, IRAG2, IRF8, ITK, KCNA3, KCNG2, KIR2DL1, KIR2DL4, KIR2DS4, KIR3DL2, KIRREL1, KLRB1, KLRC3, KLRC4, KLRD1, KLRF1, KLRG1, KLRK1, KYNU, LAG3, LAIR2, LAMP3, LAT, LCK, LEF1, LHCGR, LILRA2, LILRA3, LILRA4, LILRB2, LIME1, LST1, LTA, LTB, LTC4S, LY86, LY9, MACF1, MAGEA11, MAK, MAN1A1, MANEA, MAP3K13, MAP4K1, MAP4K2, MAP9, MARCO, MAST1, MBL2, MEFV, MEP1A, MGAM, MICAL3, MMP12, MMP25, MMP9, MNDA, MROH7, MS4A1, MS4A2, MS4A3, MS4A6A, MSC, MXD1, MYB, MZB1, NAALADL1, NCF2, NCOR2, NCR3, NFE2, NIPSNAP3B, NKG7, NLRP3, NMBR, NME8, NOD2, NOX3, NPAS1, NPIPB15, NPL, NR4A3, NTN3, NTRK1, ORC1, OSM, P2RX1, P2RX5, P2RY10, P2RY13, P2RY14, P2RY2, PADI4, PAQR5, PASK, PAX7, PBXIP1, PCDHA5, PDCD1, PDCD1LG2, PDE6C, PDK1, PGGHG, PGLYRP1, PIK3IP1, PKD2L2, PLA1A, PLA2G7, PLCH2, PLEKHF1, PLEKHG3, PMCH, PNOC, PPBP, PPFIBP1, PRF1, PRG2, PRR5L, PSG2, PTGDR, PTGER2, PTGIR, PTPRCAP, PTPRG, PVRIG, QPCT, RAB27B, RADX, RALGPS2, RASA3, RASGRP2, RASGRP3, RASSF4, RCAN3, REN, RENBP, REPS2, RGS1, RGS13, RIPOR2, RNASE2, RNASE6, RPL10L, RRP12, RRP9, RSAD2, RUBCNL, RYR1, S100A12, S1PR5, SAMSN1, SCN9A, SEC31B, SELL, SERGEF, SH2D1A, SIGLEC1, SIK1, SIRPG, SIT1, SKA1, SKAP1, SLAMF1, SLAMF8, SLC12A1, SLC12A8, SLC15A3, SLC2A6, SLC7A10, SLCO5A1, SMPD3, SMPDL3B, SOCS1, SP140, SPAG4, SPIB, SPOCK2, SSX1, ST3GAL6, ST6GALNAC4, ST8SIA1, STAP1, STEAP4, STXBP6, TBX21, TCF7, TCL1A, TEC, TEP1, TGM5, TLR2, TLR7, TLR8, TMEM156, TMEM255A, TNFAIP6, TNFRSF10C, TNFRSF11A, TNFRSF13B, TNFRSF17, TNFRSF4, TNFSF14, TNIP3, TOP6BL, TPSAB1, TRAF4, TRAT1, TREM1, TREM2, TREML2, TRIB2, TRPM4, TRPM6, TSHR, TTC38, TXK, TYR, UBASH3A, UGT1A8, UGT2B17, UPK3A, VILL, VNN1, VNN2, VPREB3, WNT5B, WNT7A, ZAP70, ZBP1, ZBTB10, ZBTB32, ZFP36L2, ZNF135, ZNF165, ZNF222, ZNF286A, ZNF324, ZNF442

Column: 43657_2024_158_MOESM14_ESM.xlsx-Table_S5-Table_S5_the_full_name_of_driver_genes_exhibited_in_our_cohort
Genes (19): AHNAK, ARID1A, CASP8, EP300, FAT1, FLG, GDPD2, KMT2C, KMT2D, LRP1B, MUC16, NOTCH1, PIK3CA, RUNX1, RYR2, SMAD4, SPEN, TP53, TTN
